Paper: PMC12018879
Gene lists read by software from the paper's tables and supplementary files (Rummagene). Names were converted to human gene symbols, whatever the organism studied; row order is not kept.

Column: fendo-16-1541514.nxml-Table_1-Antibody
Genes (8): BRD2 PRL SSTR2 POU1F1 TBX19 POMC SSTR5 PLOD1
